Paper: PMC12043595
Source: Rummagene, which extracts columns of genes from supplementary tables. Genes are given as human symbols even where the study used another organism, and not in the table's order.

Column: DataSheet2.docx-0-Antibody
Genes (21): PTPRC CD38 CD4 CR2 IL7R CXCR5 CCR4 CD27 CD24 CCR7 CXCR3 KLRD1 KLRK1 CD8A CD28 CD19 B3GAT1 KIR3DL1 CCR6 NCR1 NCAM1
